Paper: PMC11875065
Gene lists read by software from the paper's tables and supplementary files (Rummagene). Names were converted to human gene symbols, whatever the organism studied; row order is not kept.

Column: VMS3-11-e70278-s001.xlsx-Sheet1-string_database
Genes (111): VDAC1, HMGB1, YWHAZ, NT5E, ITGB2, IL5, ARRB1, HDAC1, IL18, CXCL2, SELL, S100A12, ANXA2, PRKACA, ADSL, TKT, GOT1, NFKBIA, CCL5, EIF4E, PDIA4, AGO2, IDH1, GOT2, GNAI2, ATP5PB, ITGAM, CCL20, GPI, HSP90B1, PLAT, VCAM1, IFNAR1, ACVR2B, IKBKG, PABPC1, ADRB2, IL6, MAPT, RAC2, ALB, RPLP0, EGFR, RPS15A, ARRB2, CXCR2, IL2RG, IL10, CYBA, PTGS2, NCF1, CD44, PTPRC, NDUFC2, GNA11, ALOX15, UQCRC2, AK3, CXCR4, ISG15, GAPDH, LDHA, CCL2, ITGB6, ITGAL, B4GALT1, SERPINE1, EIF2AK2, TNFRSF1A, NCF2, TNF, GNAI1, PPP1CC, PRKAA1, NDUFB8, PC, PIK3CA, RPL21, IKBKB, NDUFB2, RPS3, PYCARD, CANX, MAPK1, RAC1, IL1A, DNAJC3, CXCL8, IGF1R, RPS6KB1, TLR4, IL1B, PDIA3, MX2, NT5C2, ACACA, TLR2, PLAUR, ENTPD1, CALR, ICAM1, NDUFV2, RPL6, RHOA, MMP9, RACK1, ATP5F1D, EIF2S1, IL4R, CYBB, CASP4

Column: VMS3-11-e70278-s001.xlsx-Sheet1-mirNet_database
Genes (16): AGPAT1, NCF1, ANXA2, CTSC, GJB1, IL2RA, TGM2, CD36, IL1RN, IFNAR2, TUFT1, TNFRSF1A, PSEN2, BCKDHA, CALR, PRKCSH

Column: VMS3-11-e70278-s001.xlsx-Sheet1-network_analyst
Genes (410): EXOSC4, CD55, EPHX1, DCTN5, RP2, RAB27A, ADAM8, TCF7L1, SPTLC1, NFAM1, CTTNBP2NL, SMARCB1, BATF, SEMA4D, PGA5, BCL11A, H1-10, CRY1, CAPN14, RANBP9, TPM3, OLFM4, NLRC5, PTPRE, WDR77, MYBPH, SLC25A19, SHROOM3, CD69, TGM3, PDIA6, SLC25A22, CCR1, TAGLN2, RAB40C, NFIB, TSPAN32, CUEDC1, TSR1, KLC1, PELI1, RNF144B, CYTH4, ARHGEF6, SLC11A1, RHOG, ACTN4, NRP2, MBLAC2, DNASE1L1, CORO1B, WAS, VASP, MX1, KCNK5, MMP9, TRAF2, ICAM3, CDS2, ANXA1, INSIG1, TNFRSF1A, ECI1, CYBA, VNN1, CASP4, SLC35E3, SLA, ME2, ING1, NFKB2, CD68, CD83, HMOX1, LRIG1, RYR3, ZFP36, PLEKHO1, PLEK, TACC3, FCER1G, TGIF1, SDS, CCL4, RBM47, ACSL6, MICAL1, LRRC25, ENO1, SLCO2A1, SLC5A5, ADGRE5, FCGR2A, SSX2IP, RIDA, GSAP, TUBB6, CXCL8, NR3C2, TMEM156, SLC29A1, GAREM2, MYO1F, ZC3H12A, CAPRIN2, SNX10, KDM6B, DAGLB, CREM, RCC2, RAVER1, TRIB1, IFI30, MIGA2, ACSL3, RALGAPA2, CAPG, TGFB2, GALNT16, IRF1, PTX3, CHAC1, COTL1, KLF2, DNASE2, PARP3, CD244, SAMD9, SUSD3, ACSM1, PARP12, UBA5, AP1S2, SERPINB8, LYPLA1, MOV10, RASL12, HEXB, PTAFR, EIF4A1, JUNB, CHCHD7, SMARCA2, MYOZ1, UCK2, SCARB1, SKAP2, DEFB4A, TXNDC12, SPI1, TSPAN2, LYN, TBC1D24, IRX3, KIRREL2, THRSP, ADSL, SLCO4A1, CCL19, GSE1, ZFYVE1, LMO4, CTPS1, TUSC3, MLKL, PPP1R1B, C5AR2, ZNF281, SDR39U1, NR3C1, PRDX5, ZNF667, CDC42SE2, GPAA1, MTDH, SCNN1A, STAT2, AGA, TUBB, CRYM, MAGI3, TGM2, RGS19, DDX39A, RYR1, UPP1, NUS1, SLC28A3, PIR, SLC2A3, TXNRD1, PLAUR, KAT6B, CXCL16, IL6ST, NSMCE2, VCP, CXCL2, IDH3A, TNFSF13, SQOR, ISG15, SELL, IFNAR1, PRR5L, ECH1, AGO2, GAPDH, PRR13, MAPRE2, SGK1, SMN2, MAL2, EHBP1L1, CCL5, MMP19, ITGAL, SAMSN1, IGSF6, UBE2H, F2RL2, ERGIC1, CDCA7L, ACAD10, IFITM3, NCF2, GPAT3, TSPAN17, CADM4, GNG5, LST1, CD80, CNP, ATG13, CRELD2, PTPN6, RNASET2, CPEB4, TNIP1, ABRACL, XAF1, ABHD2, SELP, WTAP, ADGRE3, TNFRSF21, TGFBI, CCL2, SLC7A5, SLC35G1, GFRA2, TREM1, IL18, CCL20, SQLE, TWF2, RAC2, TPI1, NDRG4, NFKB1, HDAC1, TYROBP, CD48, RND1, KLK10, CITED4, GNA15, CD14, CFLAR, TBC1D9, ALOX5AP, CLSTN1, BIRC3, BMPR1A, CXCR4, TOB1, QKI, SELPLG, MCF2L, CEBPB, CCL3, LCP1, PDE4DIP, RTCB, KIF13A, WDFY4, JAML, STRA6, PDE8A, SLC35C1, CSGALNACT2, HPRT1, ITGA6, PSME1, TNFAIP6, VAV1, LAT2, MPZL1, RGP1, FEM1C, SREBF1, PTER, IL13RA1, MBOAT1, GGCT, PSMB10, TNFRSF1B, ZNF770, CRYGS, PIM1, PSMA5, ANKRD46, CD53, PIK3R5, PGK1, EHD1, MS4A8, VSIR, HPN, SLC16A3, NRG2, CYRIB, SIRPA, JAK3, CTSD, HABP4, CYBB, UVRAG, FCAR, ENPP4, SMARCA4, HCK, PLEKHO2, TEX12, GPX1, MAN1C1, ALAS1, PAX8, SLC46A2, MEFV, CCNL1, QSOX1, LGALS3BP, PCF11, PILRA, NARS2, CHD9, MYO9B, ZMIZ1, NCKAP1L, PARD3B, MOSPD1, NCF1, TUBA1A, TANK, ABCA1, PDIA3, IER3, HOMER2, SLC8B1, PDE4B, CXCR1, MX2, ACSL5, ADRB2, CCM2, KLHL8, PRXL2A, UBA7, SRGN, SSR1, CCDC88B, RASA2, LTB, GBA1, MANF, LRBA, ITGB3, PLEKHB2, PSTPIP2, S100A12, SOCS2, RETN, BPIFB1, FCN1, RTN3, TMEM106A, GLIPR2, PSTPIP1, BRF1, NFKBIA, SLC2A4RG, PGGHG, DIRAS3, OTUB1, LMNA, MITF, NTMT1, PDIA4, DELE1, MKNK1, SERPINE1, GMFG, SH3TC2, HSH2D, MCTP2, LHFPL2, STX2, NOS2, SLC66A2
